Paper: PMC10359974
Source: Rummagene, which extracts columns of genes from supplementary tables. Genes are given as human symbols even where the study used another organism, and not in the table's order.

Column: Table_1.xlsx-TABLE1-Gene_markers; fimmu-14-1158360.pdf-2-Gene_markers
Caption: The original contributions presented in the study are included in the article/ **Supplementary Materials**  Click here for additional data file
Genes (35): HLA-DPB1 IL10 CD8B PTGS2 KIR2DL4 CCL2 CD86 KIR3DL1 KIR2DL3 KIR2DS4 KIR2DL1 CD163 CCR7 CD3D CD1C ITGAX NRP1 ITGAM KIR3DL3 CD68 HLA-DQB1 KIR3DL2 VSIG4 MS4A4A CEACAM8 CD79A HLA-DPA1 CD3E HLA-DRA NOS2 CD2 CD19 CSF1R CD8A IRF5
